Paper: PMC7137344
Source: Rummagene, which extracts columns of genes from supplementary tables. Genes are given as human symbols even where the study used another organism, and not in the table's order.

Column: 13045_2020_Article_864.nxml--Symbol
Caption: HSCs and assess HSC functions. Using normalized transcription expression matrices, different studies [7, 11, 1**3**]  Significant alterations of cell surface markers during HSC agingCD9CD28CD38CD41CD47CD62CD69CD74CD81CD151CD27CD34CD37CD44CD48CD52CD63CD79bCD86CD97CD97bCD160
Genes (19): CD86 CD47 SELP CD160 CD37 CD69 CD9 CD38 CD28 CD48 CD63 CD34 CD44 CD27 CD151 CD74 CD81 CD52 ITGA2B
